Gene lists read by software from the paper's tables and supplementary files (Rummagene). Names were converted to human gene symbols, whatever the organism studied; row order is not kept.

Genes (5): GAPDH RPS18 RPL32 RPL6 RPL13
Column: fphys-09-01614.nxml--Gene; fphys-09-01614.nxml--CRGs
Caption: the best to the least stable were as follows: RPL13, RPS18, ATPB, GAPDH, RPL6, RPL3**2**  Stability of 7 candidate reference gene expression in H. vigintioctomaculata under different experimental conditions calculated by the 4 different analytical tools geNorm, Normfinder, BestKeeper, and the ΔCt method, respectivelyRPL13RPS18ATPBGAPDHRPL6RPL32Actin

Paper: PMC6243213
